Gene lists read by software from the paper's tables and supplementary files (Rummagene). Names were converted to human gene symbols, whatever the organism studied; row order is not kept.

Genes (10): CYTIP, TNFSF8, FOXP1, ERBB2, SMARCA4, GPC2, TNFRSF9, STING1, DDOST, RNF135
Column: 13148_2024_Article_1633.nxml-Table_1-Methylation_demethylation

Paper: PMC10854038
